Paper: PMC8473888
Gene lists read by software from the paper's tables and supplementary files (Rummagene). Names were converted to human gene symbols, whatever the organism studied; row order is not kept.

Column: DataSheet_1.docx-1-Gene
Caption: that both shRNAs (shRNA-1 and shRNA-2) successfully downregulated the TRIM6 protein expression (Figures 1A; **S1A**)  Click here for additional data file
Genes (25): ABCA1, ADM, AKAP12, ATF3, BCL6, CCL2, CEBPD, CTSB, DUSP5, GFPT2, HEG1, ICAM1, IGFBP1, KLF11, MAFF, NPC1, PFKFB3, PLIN3, SAMD4A, SLC2A3, SOCS3, STAT2, THBS1, UGCG, ZFP36

Column: DataSheet_1.docx-4-Primary_antibody
Caption: that both shRNAs (shRNA-1 and shRNA-2) successfully downregulated the TRIM6 protein expression (Figures 1A; **S1A**)  Click here for additional data file
Genes (9): GAPDH, MMP2, PIAS1, PTPN6, SOCS1, SOCS2, SOCS3, STAT3, TRIM6
